Gene lists read by software from the paper's tables and supplementary files (Rummagene). Names were converted to human gene symbols, whatever the organism studied; row order is not kept.

Genes (1752): CCL17, MORN4, MSRB2, DDIT3, SUSD6, EIF3E, MTRR, AGAP1, SMIM3, XPOT, INSL6, PET117, CCDC166, SLFNL1, PXYLP1, CCDC43, ING3, IFNAR1, CTU2, RPS11, ILF3, MEA1, RPUSD4, RBM39, IMPA1, CYBB, BNIP3L, NCKAP1, SCIMP, FOXA3, CHN2, APH1B, APH1A, CMC1, ZNF2, SRRM3, LONRF3, CTDSP2, RB1, SLC2A9, CDK19, BABAM2, LMAN2, ARHGEF2, MCOLN1, FAM120B, UNC5B, CCDC22, VDAC2, NPAS2, PSMB10, ABHD17A, IAH1, CCT4, TCP11L1, LY96, SELENOH, SNX9, TRIM28, AURKA, EPHX2, HHIPL2, SESN2, G0S2, IARS2, LSM14B, GHR, CEP19, IPMK, ELAVL3, ISOC2, EEF1G, RLF, NPC1, TNFAIP3, LCN2, HNMT, METTL21A, KATNA1, MCC, SLC7A2, SLC7A3, GPR146, RAPH1, SF3B5, STC1, RPL8, IFT74, CLEC4E, IL10RA, CERS4, CEP192, KDM5B, FLII, NOS2, EDN3, SLC38A4, BMS1, CASP3, LIMS2, NDUFB6, CNTN4, RNF20, MTMR12, POLE4, PPIE, EMC4, SCARA5, PDE4C, CA8, TMEM143, MRPS26, RPL7A, MTCH2, SLC24A2, MRPS30, CTTN, FYTTD1, GPHA2, PDCD11, NUDT9, RHBDL3, BBIP1, THBS2, CD37, AHSA1, UTP6, BMF, BMAL1, PPARGC1A, TRAPPC6B, SELENOM, COMP, NHEJ1, RPL36A, APLP2, U2SURP, IKZF2, SUSD4, METTL17, TMEM171, CPM, PFKL, DHRS3, COQ5, CCZ1, ABHD5, OXA1L, SLX1A, ADAMTS5, CLPTM1L, EXOSC9, SLC25A3, ING4, HSPA9, UMPS, IL32, RPS12, VDAC3, TCIRG1, SLC25A11, ZFAND5, LTN1, DNAH17, FLCN, CERT1, STMP1, TEFM, PTGS2, MRPL45, DDX49, VAMP4, CCRL2, TMBIM1, KSR1, RTBDN, ATP5MK, RPS27, IGF2R, KCTD3, MRPL52, NSD3, PES1, CRTC2, TLR9, ALG8, DNER, STX4, BCO2, TIMM8B, RPL26, ZCRB1, HACD2, CYP20A1, TAF3, FCER1G, TNFRSF1A, MRPS35, SURF2, MMP14, RPL18A, IRF1, RPS4X, AGGF1, TNIP2, ZNF667, EIF3G, SMAD3, BCAP29, RAD9A, FBXL15, SLC8B1, CAPG, JRKL, IL4I1, SGSH, ACTR8, NKIRAS1, PILRA, ZDHHC6, UBASH3B, CDC73, ANGPT1, LY6G5B, TSR1, DNAJC1, PARVB, PDK1, FOXK1, POLH, NBR1, WARS2, ARL10, NDRG3, PRPF6, TBC1D31, PPP3CC, RPS10, NPTX1, RXYLT1, MRPL32, MAP2K1, LGALS2, MFF, UBE4B, SPIRE1, TNFRSF10B, PCK2, MCOLN3, PRAM1, NAV1, DCBLD2, MLXIP, SAA1, SLC7A5, GNG3, PFKM, PRNP, AK4, TMEM50A, INPP5A, MKNK1, PAK1IP1, EAF1, RPL36, EXOSC6, POLR2K, VSIR, STAG2, IL16, SNRNP48, LCLAT1, BRI3, RBL2, UBXN1, TMEM178A, RPL28, DTNBP1, HIGD2A, BATF3, CACNA2D4, RIPK2, MIX23, GLMP, CCNJL, SAC3D1, DEDD, TSC22D3, AKNA, ELF2, CHMP1A, NASP, BBS2, SLC38A1, RPL11, TPRKB, GPR157, ARL3, FEZ2, ABHD6, RPL36AL, ZKSCAN5, CCDC25, KDM4B, WDR17, HIF1AN, FAM162A, NOP53, XRN1, DTWD1, PIP4P1, WDR45B, BTBD19, ARSA, SNX3, CACTIN, RPS16, NIP7, RPL10A, ZMAT4, HNRNPUL2, SREK1IP1, RBMS1, PFN2, DNAJC7, RPL34, RPS15, SERPINA3, DPH7, VPS26A, CARTPT, TM2D3, RBM8A, RBM19, NDUFS3, MOB3A, ISCU, UBAC2, ZNF382, MVP, FADS6, RPL30, PUS7, ABCC1, POLN, NLE1, RBM22, FAN1, FGR, CLP1, RPL4, ARMC10, TGFBR2, SLC39A1, S100P, CKMT2, RPS13, CSNK2A2, GLE1, GNA15, SIRPA, PRDX5, TRMT44, RPRD2, BNC1, SLC16A3, CENPU, POLR3GL, PEX7, SERPINB9, CHAC1, ALPL, NXT1, IL4R, WDR90, NDUFA6, PTCD2, TSC2, RCBTB2, GFPT2, FBXO28, MSL3, FAM184B, JARID2, ETV7, TRIM27, GPI, HTATSF1, FZD9, OSBPL11, NACA, ALG11, RPL6, BRIX1, RHOT1, NFE2L2, PCIF1, PHB2, KRT86, MAP3K6, EI24, TRIM36, SLC2A3, HBS1L, PTK2, MN1, GTF2E2, MAT2B, MTX2, EBAG9, PRPF8, HMOX1, FAU, ZMYM1, MRPL36, KCNK13, CARS1, KDM3A, FOXO3, RUSC1, ECSIT, CCDC127, AKT1S1, STAU1, SDE2, AGTRAP, CARHSP1, MLH1, TMOD1, HRH2, ZSCAN29, CSF3R, CD14, DCAF10, CRB2, ACD, PDPN, PAPOLG, SMOX, TREM1, SLC16A1, ZPR1, WDR41, ZBTB21, ICAM3, RARS1, RASA3, QKI, UPP1, BMPR1A, UPF3A, CAND1, PLPP3, RPS28, RPS18, XRCC2, ELOA, PLAAT1, INSIG2, GDPD1, NRIP2, KIF3A, COPS8, SAMD8, IFNAR2, CD58, RHOBTB2, PAM16, RPS9, METTL22, PNLDC1, POFUT4, MYDGF, LARP6, SLC25A28, AMMECR1, KLK1, ST3GAL4, UBXN10, POU2F2, MED7, ARPC1A, RPS17, MRPL28, MAP3K4, NGDN, RHOU, RPL23A, SCNM1, SP4, ORAI1, ING1, ISCA1, HEMK2, AOAH, RNF185, CNOT8, RNF130, TBC1D2B, SYT2, RPL35A, GON7, CCDC24, PDCD2, HUS1, TSSK3, RNF10, NEMP1, UTP18, MPZL1, HK2, ITGAX, VLDLR, YBEY, AKAP1, HACL1, CREG2, DHDH, BST1, CIART, ACVR1B, HDAC4, SMPD1, CD2BP2, BTF3, MED1, MUL1, TMEM184C, ITGB3, VEGFB, TLR4, PLEKHB1, PPIL4, KLK15, TRIL, CCDC174, BIN3, RBBP5, KDM6B, RAB2B, UXT, ATP6V1C1, LY9, MCAT, ZNF655, LETMD1, WFS1, IL2RG, ATP6V1G1, THOC3, ABCA5, ANKRD13A, IL6, GMNN, TMEM11, SLC10A4, DNAJC15, TCAF2, CDC26, EBF1, PLIN5, TSPAN9, RPL37A, RPL38, LEMD2, MESD, NFIL3, ASCC1, LARS1, IFNGR2, WAC, CIAO2B, TMEM87A, HDDC2, TRIT1, YPEL5, SCAMP1, VWA1, LSG1, ZNF12, BSG, TOMM20, SCAMP4, MARCHF5, MECR, PTPN12, ARMC12, PIANP, DAP3, CCR7, CEBPD, UBXN11, CWH43, CD70, ADSS1, TIMM10, SCAF11, SF3A1, HMGB3, RPS6, HSCB, SHISAL2A, PCM1, JDP2, COG8, AAMP, RSL1D1, TOR1AIP1, P4HTM, RPL14, RASGRF2, F2RL2, LHFPL2, REM1, UBL3, GRIN2C, USP12, GRB10, SLC22A3, PARP3, SDS, THBD, ADRB3, APBA3, KDM2A, SERINC5, ST3GAL1, GLB1, WRN, DIXDC1, CERS5, NDUFB10, FTSJ3, MRC1, NMRAL1, ZNF239, RPL10, PARD3, MXI1, RBM17, UPRT, GBE1, COMMD9, CHMP6, GNL2, ZNF862, B4GALT1, ACTR6, FBXO10, METTL1, NDUFA3, SMARCE1, UCP1, RPL37, CCAR1, CMIP, TMEM41A, LYSET, STK40, ZSCAN20, ALG6, STEAP1, ZSCAN2, SPATA24, TPBGL, CARD19, RPS26, AOC1, AQP10, PRKX, XPC, MSC, ECM1, ZNF334, GNPDA1, THAP10, TSACC, ZBED8L, WSB1, CCDC28A, AUH, ZNF793, VPS26C, SECISBP2L, CD40, TFDP2, CA13, GLA, EVA1B, CSF2RB, FBXO34, PRDX4, MTHFD1, SPTLC1, AGBL2, KYAT1, SLCO3A1, ATF5, RNF125, RPL23, CTSD, FGF18, TBC1D4, ABCA1, DYRK2, PDE3B, TCEANC2, UNKL, WDR5B, ABHD13, PGK1, FXYD5, EPG5, FAHD1, TMEM116, GYPC, PHF21A, CA5A, APBA1, ERCC4, EPB42, ETNK1, PTGES, HSF1, ST8SIA5, ITGA2B, CYTIP, IGFBP4, COXFA4L2, GARRE1, NKD1, PTPDC1, WARS1, HGFAC, ICA1L, TARS1, ORC4, SAP18, TNFRSF6B, STARD3NL, RUSC2, SMCR8, OPTN, FGF11, DRC3, RELA, PIGM, PPP1R14B, NFAM1, TIMM44, FANCM, SPRY1, PPP6C, STK38, WDR19, KCTD9, CDADC1, DPH2, CELF3, PXK, ADAMTSL4, TGIF1, NPM1, CMTM7, GTPBP4, MCM7, CCL3, BNIP3, COTL1, TCAIM, BOC, RPIA, UBXN8, BTG3, SEL1L, PNO1, NAMPT, FGF9, CNTN1, UBE2U, CIDEA, TMEM179B, WDR36, ADPRS, MINDY2, ARL6IP6, SLC35E3, CEBPG, SLC2A6, PRIMPOL, CDK4, MRO, UBE2B, TTC1, VPS39, TSC1, APLN, HRH1, ZNF784, DEAF1, HRCT1, NAIP, GSE1, MAIP1, ACP5, RAC2, ALDH1L1, SPART, BOD1L1, ZNF653, CSF1, FKBPL, ANGPT4, RPS2, EMG1, SUSD5, DDX27, RHOT2, NRL, ORC5, MTHFD2, ABHD14A, ZNF579, TFR2, RAD1, SDHD, RPS24, TNNC2, RPS27L, FKBP15, IZUMO4, APBB1IP, TASP1, EIF3K, CCNG2, CALCOCO2, ANP32B, CDKL4, RASGRP3, NEURL2, EEF1D, ORAI3, SLC9A6, GPR84, KLHL12, DHCR7, FHIP2A, NUP43, KIZ, OBSL1, ANKRD27, CD80, RAD21, ADAMTS17, ABHD18, CMTM5, IL27RA, NDUFA8, CWC22, ATP5MG, XKRX, PNPLA8, UBA52, RPL13A, FTH1, AIP, MR1, TRMT1, ZCCHC9, ZXDB, POLR1H, MEF2A, RFXANK, RUVBL2, CIDEB, KIAA1143, CLEC2B, PTPRN2, VEGFC, FGF19, RNF126, COX7A2L, NEU1, TRPV2, ERC1, SLC4A2, SLC27A3, TRMT112, NAXE, LYRM4, RELB, GIMAP6, SMYD3, PTRH2, KIF16B, NUP35, AMIGO3, METRN, LRRC40, RPS25, SLC16A13, ABCC9, CRYAA, SLC9D1, KAT5, ANGPTL4, CLK3, ABL2, RPL31, IL17RA, MTM1, RACK1, CALCOCO1, PABPC1, FBXO46, GCH1, GTF2F1, GSPT2, PTPN1, RGS1, DHODH, AP3B1, CYBA, LSM14A, EIF3H, EFTUD2, GOLGA7B, DDI2, STXBP3, MICU1, IRF4, ZBTB48, BUD31, SMUG1, KNSTRN, PPP1R11, ATP6AP1, EIF1, FBXL14, RPL24, GIGYF2, TTF1, ATF6B, ELP3, KLHL33, ATP6V0B, LRIG3, LY6G6F, RAB13, SPI1, RPL35, ARRDC3, TRMT10B, LONP1, IL13RA1, RNF41, PISD, JAKMIP3, GCDH, YJU2, SLC4A1AP, ANKRD11, GABARAPL1, RYBP, RCBTB1, KCNJ10, ATP5MJ, THYN1, S100A12, UBE2R2, RASL11A, AMPD2, U2AF1L4, EIF1AD, ADCYAP1, FIS1, SPOCK2, CPD, ADGRE5, ENO1, ADGRD1, IL12A, TTPA, MRPL51, TMED5, SF3B6, FAM217B, MPST, MRPL33, GADD45A, SLC5A3, DNAJC18, CBY1, CEP43, CBLL1, BCL7C, DNAJB2, EPOR, SPRYD7, FBXO22, RIOK2, ADAMTS8, JTB, LRAT, SUPV3L1, SNRNP200, HPSE, NOL12, POLD4, MIF, GCC2, HMX1, TBKBP1, ACAP2, RPS19, HAVCR2, MAFF, RPL29, TMEM209, USP37, AARS1, ARSJ, MME, XRCC6, TAFA5, STAC2, USP33, SHMT2, FOXJ3, MSTO1, UVRAG, DUSP10, DARS1, HOXC6, PUS3, SH3BP5, CLMP, ARL11, RFTN2, PLA2G4A, GCAT, PTRHD1, PAIP2B, CD38, TCF7L1, TP53I11, RPS5, CDKN1A, RPL32, RPS3, DGAT2, SBNO1, ANKRD42, TAMALIN, METTL16, RPS21, SMG8, TMEM154, FHIP1B, LAMA1, PTCD1, RPS23, RIPOR3, EIF4B, APPL2, NFKBIA, NIM1K, RPL18, SNX13, CCNK, NR2C1, TMEM135, TIMM50, DERL2, TRIB1, KLF9, GYS1, TMEM26, KDM5A, WDR12, VIPR2, SOD2, TRMT61A, SLF2, WASHC4, CFAP69, RPS14, SUPT6H, AGO2, CFAP126, RPL39, NEK6, CKS1B, HELZ, PLRG1, ADAMTS12, SRM, EEF1B2, FAM171B, TMCO2, GSC, GEMIN8, GNB4, SRPRB, UBXN2A, RPS29, CABYR, TMEM101, LTO1, ALAD, SERPINB8, ZBTB44, LAMB2, TFE3, TMED1, LTB4R, MED20, CHCHD4, NPEPPS, TNIP3, SLC35B2, MIS12, PRRX2, ZBTB16, DHRS13, SYNCRIP, TAF5, FBXO3, RNF6, TMEM186, TMED4, TTI2, SNX12, RNF217, FNIP1, TNFSF18, MRPS5, FOSL1, SCPEP1, PCGF2, DHX40, CCDC15, CYP17A1, LLPH, SCMH1, CLASP2, PATL1, SIRT3, KARS1, CALCRL, ING5, YIPF3, SNW1, BRI3BP, PIWIL1, RC3H2, MATK, SNRNP27, VSIG10L, SIRT2, WDR54, TRMT11, IFT172, MRPL54, RORA, RNASEK, SLC2A5, TXNDC17, SLC38A6, IFT52, DIAPH2, PEX10, SIK1, CRNKL1, SEC11C, HOXD1, SELENOK, DNAJC17, FBXO7, MED13L, SMIM20, ACTN3, RPS20, TNS2, GLIS1, TMX3, UBE2H, RINL, PKN3, SRRM1, PFDN5, YEATS4, MED6, ZCCHC17, SLC41A1, CNOT12, IFT27, PIGC, MRPL16, TRMT5, EIF3I, TAF13, HPF1, FCGBP, EP300, CNNM3, ABCB6, UGP2, TP53INP1, CFAP97, ALKBH7, NR1H2, RNF214, STAT3, USB1, RAD23A, RPS3A, POLR2H, PTX3, FKBP2, NARS1, TIGIT, DNAJC16, MPP3, MAP3K5, CLTA, CUL3, CSDE1, SNX27, APOM, LENG1, TMEM176A, JKAMP, HAGHL, BEND5, ZNF292, DNAAF2, IL10RB, DMAC2L, MINPP1, TMEM59, FASTK, GTF2H1, RNF167, FOLR3, ZMAT5, ZFP91, SRR, RPS8, RSPO1, LGR6, SENP2, UBA6, CHST12, BOD1, CLN3, ACP2, MCUB, RAB39A, CA6, HERC3, VPS37C, PTPRC, IL34, CTSB, CCDC59, RPL15, PLEK, KYAT3, ZSWIM2, SERINC1, PFKP, FBXO32, PSENEN, RSAD1, TSNAXIP1, NSMCE4A, VMA12, CMAS, RAB12, PKIA, CCDC9, TMEM245, PHF1, SEMA4C, C2CD2, ZFAND2B, STK10, SPATA6, NABP2, EIF3F, SNRPE, CDKAL1, MRE11, TRPM7, SFT2D1, TXN2, STAM, COL23A1, TMEM97, NFKBIB, KCTD16, SAT2, NIPSNAP3A, KIFBP, ENTPD4, UBE2D1, ZFP62, ACOX1, FAM114A2, STX3, GARIN1B, TCEA3, PLBD2, STX6, LAMP2, MRPS25, PPIL1, ZC3HAV1L, NOL6, STOML2, WDR74, ZNF524, PDE10A, DPF2, CDC14B, TIFA, C2CD3, ARMCX5, RPL3, RBM48, GAL3ST2, MED10, PRPSAP2, TSFM, CCP110, PLA2G4D, GUCY2D, SLAMF8, FAR1, MIB1, CDKN2D, ZNF358, FUNDC2, MRPL17, SLC2A1, FAM171A1, CLEC5A, OSGIN1, HACL2, PRKD1, IQCB1, LRRN3, PIM2, KCTD6, VAV3, SEH1L, ATXN1L, NINJ1, SMIM7, BLOC1S6, ERO1A, TNFRSF8, AGK, TLR8, ITPK1, THAP7, CCDC107, TOMM7, TARS2, IL1R2, HEBP2, RPA3, DCSTAMP, ACTRT3, WRNIP1, NSUN5, DNAH6, RASSF1, CTSL, SPSB1, NUP210L, PCBP2, ASTE1, RPL5, PFDN6, NDUFA13, ACKR3, GAPDH, GINS2, IMP3, MRGBP, HAPLN3, ZC3HC1, SLC26A11, EIF2S3, RAB24, KDM7A, MAP4K4, LRG1, TAF1, RPLP0, ZNF280B, UBAC1, PLEKHA4, PMP22, HDAC5, ESPN, AKR7A2, CCNG1, CLIP3, BACE2, DMAP1, GAS1, SDCBP, GMCL1, TNFRSF17, CFB, RPL9, ZNF233, ANAPC10, SPESP1, CDC40, RPLP1, ZNF638, DGKK, KIRREL1, EMC3, PRELID1, LRRC49, ARL8A, KLHL40, TMPPE, FNDC5, ZNF780A, CAMK2D, DLGAP1, ZFYVE21, PTPN2, EIF3D, ELK1, ZHX2, HSDL1, SEC24B, STRN, DDX28, CCN5, TP53BP2, OSMR, ZNRF3, IDH3G, IPO5, TRRAP, MOCOS, SLC25A6, CDIPT, TRUB2, PTGIR, WBP2, HCAR2, TMEM192, DAAM1, NFKB2, NOSIP, MTREX, SLC13A4, SLC22A4, LONRF1, SMARCA5, CHI3L1, EXOSC2, PRELID2, EMB, HNRNPC, TRMT2A, NSA2, ACADM, ATP5MC2, EIF3L, GPN3, WDR83, SYNE1, TNFSF9, UBR7, SLC7A6OS, STEAP3, CA4, ATP9B, RPP30, BRF1, TGFBR3, ABCB7, ZDHHC20, MEF2D, OAF, COA4, TMEM237, MRPL37, MSX1, ACBD7, CATSPERD, TXNDC12, LRRC69, MRPL47, RPS6KC1, NCF1, FOSL2, TWIST1, INHBB, NAP1L1, HILPDA, MRPS18B, TMEM130, NFE2L1, SH3BP2, HAGH, CENPQ, BACH1, G2E3, ZBTB40, RBPJ, ECI1, RPL19, MTHFSD, PCP4, CD68, TXNL4B, PPM1M, FGFR1OP2, GP1BA, RPL13, ARFGAP3, P2RX4, ZC3H10, ARSI, TLR2, RSBN1, MED28, RRN3, N4BP2, CDC42SE1, MRPS15, PREX2, ATP5F1E, ZSCAN25, PYROXD2, ATG3, LIN7C, MEDAG, DPAGT1, EGLN1, MYOM1, HAUS4, FUZ, ECHDC1, TOR2A, UNC5CL, ATF6, POLE3, RRAGC, WDR47, RAB8B, F5, ABTB1, LAMTOR4, RPLP2, ST6GALNAC2, TMEM98, HSD17B12, CDC123, IARS1, TSPAN4, RPS15A, ERP29, SSR2, ARHGAP45, PEX5, YARS1, FAM111B, UPF2, KLF4, PCNX1, EML6, XPO5, UBXN2B, RPL7, FOXD2, PSTPIP2, ENO2, CLIP1, INTS13, FLOT1, FBL, CFDP1, TAF11, NAB2, SQOR, ZCCHC8, GSTO1, CHCHD10, CYB5R4, LEPROTL1, HECW1, TET1, OSM, CABP1, CDHR5, HMGXB4, BORCS5, CORO1C, NLRP1, TUFM, GPR137B, LEF1, IRAK4, DIP2C, NMNAT2, SLC23A2, SLC30A1, EXOSC10, FAM13A, ALDH16A1, AUP1, TPT1, GHITM, CYB5D1, PSMG1, RGCC, RBMX2, RNF149, PRKAA1, FTL, PRKD2, GALNT12, TYW5, NIPAL3, BTNL9, MBTPS1, RAD52, SRRD, SIVA1, ZBTB38, SQSTM1, SNCB, NDUFV2, RPP21, APEX2, CLK4, PTS, RPP25L, TLL1, BBC3, SP1, PSAP, PTPRH, MKNK2, NEURL1, LAMTOR5, COG2, TYROBP, ALKBH4, CCBE1, OSER1, TET2, LRP1, TM4SF1, ERP44, RPL27A, FAM124A, PLPBP, FAM117B, HAS1, GRK2, CDH23, ROM1, STEAP2, KRI1, NFKBIL1, ABAT, HPCAL1, CBX7, TSR2, IER5, RPS7, CLGN, UNC93A, CCDC150, ZNF787, TBL1X, TRIB3, NDUFB11, ZNF777, MPHOSPH10, FBXL2, UBE2I, SPTLC3, SNX2, FCHSD2, ZNHIT3, EIF2B3, MARCHF3, ALDH1L2, ICAM1, FBXO21, GTPBP2, SCML2, IRX5, RPL22, RNASE4, CD83, SSBP2, NFKB1, NUDT15, MTERF2, TSLIG3C, DOHH, MRRF, ASNS, FYN, MPDU1, RCL1, TRAF3, RPL21, SLC9A9, TOR1AIP2, NUPR1, DRAM1, LBH, MRPS33, EIF3M, TM4SF19, CCDC117, ICAM2, MAD2L1BP, METRNL, PDRG1, YTHDC1, RNASEH1, MGMT, FGF21, UBAP1, DNAJB9, PDXP, ZNF394, ITGA1, TMEM219, CEBPB, INSRR, KCNA1, CCDC32, SH3PXD2B, IL1B
Column: 41598_2025_16671_MOESM9_ESM.xlsx-Sheet1-Supplementary_Table_S3_WGCNA_GENES_AND_ASSOCIATED_MODULE

Paper: PMC12371064
